Paper: PMC10898717 (part 1 of 3)
Gene lists read by software from the paper's tables and supplementary files (Rummagene). Names were converted to human gene symbols, whatever the organism studied; row order is not kept.

Column: mmc2.xlsx-jasin_male_filtered_markers_mnn-gene
Genes (2344): AASDHPPT, AATF, ABCE1, ABCF1, ABRACL, ACADVL, ACBD3, ACBD6, ACIN1, ACP1, ACSL3, ACSL4, ACSM3, ACTA2, ACTB, ACTG1, ACTL6A, ACTN1, ACTN4, ACTR2, ACTR3, ADAM17, ADD1, ADGRG1, ADGRL4, ADH5, ADRM1, ADSL, AEBP1, AFAP1L1, AFDN, AGO2, AGPAT2, AHNAK, AHSA1, AIMP1, AIMP2, AK2, AK6, AKAP12, AKAP9, AKIRIN1, AKR1A1, ALCAM, ALDH1A1, ALDH1A3, ALDH9A1, ALG3, ALG5, ALKBH7, ALYREF, AMD1, AMH, ANAPC11, ANAPC16, ANAPC5, ANGPTL4, ANKLE2, ANKRD11, ANKRD12, ANP32A, ANP32B, ANP32E, ANXA1, ANXA11, ANXA2, ANXA3, ANXA5, ANXA6, ANXA7, AP1S1, AP1S2, AP2B1, AP2M1, AP2S1, AP3D1, APEX1, APLP2, APMAP, APOA1, APOE, APP, APPL1, APRT, AQP3, ARCN1, ARF1, ARF4, ARFGAP3, ARGLU1, ARHGAP29, ARHGDIA, ARID5B, ARL16, ARL2, ARL2BP, ARL4A, ARL4C, ARL4D, ARL5A, ARL6IP1, ARL6IP4, ARL6IP5, ARLN, ARPC1A, ARPC1B, ARPC2, ARPC3, ARPC4, ARPC5, ARPC5L, ARPP19, ASAP1, ASPH, ASPM, ATAD2, ATAD3A, ATAD3B, ATF3, ATF4, ATIC, ATP1A1, ATP1B1, ATP1B3, ATP2A2, ATP2B1, ATP5F1A, ATP5F1B, ATP5F1C, ATP5F1D, ATP5F1E, ATP5IF1, ATP5MC1, ATP5MC2, ATP5MC3, ATP5ME, ATP5MF, ATP5MG, ATP5MJ, ATP5MK, ATP5PB, ATP5PD, ATP5PF, ATP5PO, ATP6AP2, ATP6V0B, ATP6V0C, ATP6V0E1, ATP6V1D, ATP6V1F, ATP6V1G1, ATRAID, ATXN10, AUP1, AURKAIP1, AXL, B2M, B4GALT5, BACC1, BAG1, BAG3, BAMBI, BANF1, BASP1, BAX, BAZ1A, BAZ1B, BBX, BCAM, BCAP31, BCAS2, BCCIP, BCLAF1, BDP1, BEX1, BEX3, BEX4, BGN, BID, BIRC5, BLOC1S1, BMS1, BNIP3, BNIP3L, BOD1, BOD1L1, BOLA2, BOP1, BPTF, BRD2, BRD4, BRD7, BRI3, BRICD5, BRIX1, BRK1, BSG, BST2, BTF3, BTG1, BTG2, BTG3, BUB1, BUB3, BUD23, BUD31, BZW1, BZW2, C11orf58, C11orf96, C12orf57, C12orf75, C14orf119, C19orf33, C19orf53, C1QBP, C1orf122, C7, C8orf33, CACYBP, CADM1, CALB2, CALCRL, CALD1, CALM1, CALM2, CALM3, CALR, CALU, CAMLG, CAMTA1, CAND1, CANX, CAP1, CAPG, CAPN2, CAPNS1, CAPRIN1, CAPZB, CARHSP1, CAST, CAV1, CAV2, CAVIN1, CAVIN3, CBX1, CBX3, CBX5, CCAR1, CCDC124, CCDC34, CCDC47, CCDC50, CCDC59, CCDC85B, CCDC86, CCDC88A, CCL2, CCN1, CCN2, CCNA2, CCNB1, CCNB1IP1, CCNB2, CCNC, CCND1, CCND2, CCNI, CCNL1, CCT2, CCT3, CCT4, CCT5, CCT6A, CCT7, CCT8, CD151, CD164, CD2AP, CD2BP2, CD320, CD44, CD47, CD59, CD63, CD81, CD83, CD9, CD93, CD99, CDC123, CDC20, CDC27, CDC37, CDC42, CDC42EP1, CDC50A, CDC5L, CDCP1, CDH11, CDH2, CDH5, CDK1, CDK2AP2, CDK4, CDK6, CDKN3, CDV3, CDYL, CEBPB, CEBPD, CEBPZ, CENPF, CENPK, CENPV, CENPW, CENPX, CEP170, CEP350, CEP55, CFAP20, CFAP298, CFAP97, CFL1, CFLAR, CHCHD1, CHCHD2, CHCHD3, CHD1, CHD2, CHD4, CHMP2A, CHMP2B, CHMP4B, CHORDC1, CHPF, CHURC1, CIAO2B, CIB1, CIRBP, CISD1, CISD2, CITED1, CITED2, CITED4, CKAP2, CKAP2L, CKAP4, CKAP5, CKB, CKS1B, CKS2, CLDN11, CLDN5, CLEC11A, CLEC4M, CLIC1, CLIC4, CLINT1, CLK1, CLMP, CLNS1A, CLPP, CLTA, CLTB, CLTC, CLU, CMAS, CMC2, CMSS1, CMTM3, CMTM6, CNBP, CNIH1, CNIH4, CNN2, CNN3, CNP, CNPY2, CNTFR, COA4, COA8, COL15A1, COL18A1, COL1A1, COL1A2, COL3A1, COL4A1, COL4A2, COL5A3, COL6A1, COL6A2, COL6A3, COL9A3, COMMD6, COMMD7, COMT, COPB1, COPB2, COPE, COPS2, COPS3, COPS5, COPS6, COPS9, CORO1C, COTL1, COX16, COX4I1, COX5A, COX5B, COX6A1, COX6B1, COX6C, COX7A2, COX7A2L, COX7B, COX7C, COX8A, COXFA4, COXFA4L2, CPE, CPNE1, CREB3, CRIP2, CSDE1, CSNK1A1, CSNK1E, CSNK2B, CSRNP1, CSRP1, CST3, CSTB, CTNNA1, CTNNAL1, CTNNB1, CTNNBL1, CTPS1, CTSB, CTSC, CTSD, CTSL, CTSV, CUL3, CUTA, CWC15, CXCL12, CXCL8, CYB5A, CYB5R3, CYBA, CYC1, CYCS, CYP11A1, CYP51A1, CYRIB, CYSTM1, DAAM1, DAD1, DAG1, DAP3, DAPK3, DARS1, DAZAP1, DBI, DBN1, DBNL, DCAF13, DCBLD2, DCDC2, DCN, DCTN2, DCTN3, DCTPP1, DCUN1D5, DDAH2, DDIT3, DDIT4, DDOST, DDT, DDX1, DDX10, DDX17, DDX18, DDX21, DDX24, DDX27, DDX39A, DDX39B, DDX3X, DDX46, DDX49, DDX5, DDX52, DDX56, DECR1, DEF8, DEGS1, DEK, DENR, DERL2, DESI2, DFFA, DGUOK, DHX29, DHX36, DHX9, DIAPH1, DIAPH3, DICER1, DIMT1, DKC1, DLC1, DLK1, DMKN, DNAJA1, DNAJA2, DNAJB1, DNAJB11, DNAJB6, DNAJB9, DNAJC1, DNAJC15, DNAJC2, DNAJC21, DNAJC3, DNAJC7, DNAJC8, DNAJC9, DNMT1, DNTTIP2, DPYSL3, DRAP1, DRC9, DSP, DST, DSTN, DTD1, DTYMK, DUSP1, DUSP2, DUSP23, DUSP6, DUT, DYNC1H1, DYNC1I2, DYNC1LI1, DYNC1LI2, DYNLL1, DYNLRB1, DYNLT1, EBNA1BP2, EBPL, ECE1, ECH1, ECHS1, ECI2, ECSCR, ECT2, EDF1, EDNRB, EEA1, EEF1A1, EEF1B2, EEF1D, EEF1E1, EEF1G, EEF2, EFEMP2, EFHD2, EGFL7, EGFR, EGLN1, EGR1, EGR2, EHD4, EI24, EID1, EIF1, EIF1AX, EIF1AY, EIF1B, EIF2AK4, EIF2B2, EIF2S1, EIF2S2, EIF2S3, EIF3A, EIF3B, EIF3D, EIF3E, EIF3F, EIF3G, EIF3H, EIF3I, EIF3J, EIF3K, EIF3L, EIF3M, EIF4A1, EIF4A2, EIF4A3, EIF4E, EIF4E2, EIF4EBP1, EIF4G1, EIF4G3, EIF4H, EIF5, EIF5A, EIF5B, EIF6, ELAVL1, ELK3, ELOB, ELOC, ELOF1, ELOVL1, ELP1, EMC10, EMC3, EMC4, EMC6, EMC7, EMC8, EMG1, EMILIN1, EMP1, EMP3, ENAH, ENC1, ENO1, ENY2, EPCAM, EPRS1, EPS8, ERCC1, ERG28, ERGIC2, ERGIC3, ERH, ERP29, ERP44, ERRFI1, ERVK3-1, ESAM, ESD, ESF1, ETF1, ETS1, ETS2, EVA1B, EWSR1, EXOSC7, EXOSC8, EZH2, EZR, F2R, FABP5, FAF2, FAM133B, FAM174C, FAM177A1, FAM204A, FAM3C, FAM50A, FAM53C, FARSA, FASTKD4, FAT1, FATE1, FAU, FBL, FBLIM1, FBLN1, FBN1, FCGRT, FDFT1, FDPS, FDXR, FERMT2, FEZ2, FGFR1, FHL2, FHL3, FHOD3, FILIP1L, FIP1L1, FIS1, FJX1, FKBP1A, FKBP3, FKBP4, FKBP8, FLNA, FLNB, FLNC, FLOT1, FLT1, FNBP4, FNDC3A, FOS, FOSB, FOSL1, FOXO3, FOXP1, FRG1, FSCN1, FSTL1, FSTL3, FTH1, FTL, FUBP1, FUNDC2, FUS, FXYD5, FXYD6, FYTTD1, G0S2, G3BP1, G3BP2, G6PD, GABARAP, GABARAPL2, GADD45A, GADD45B, GADD45G, GADD45GIP1, GAL, GAPDH, GAR1, GATA4, GATM, GCC2, GCLM, GCSH, GDI2, GEM, GFUS, GGCT, GGH, GGNBP2, GHITM, GINM1, GIPC1, GLO1, GLRX2, GLRX3, GLRX5, GLUL, GMPS, GNAI2, GNAI3, GNAS, GNB1, GNB2, GNG10, GNG11, GNG12, GNG5, GNL1, GNL2, GNL3, GOLGA4, GOLGB1, GOLIM4, GOSR1, GPATCH4, GPBP1, GPC1, GPC3, GPC6, GPI, GPRC5A, GPS2, GPX4, GRB2, GRHPR, GRN, GRPEL1, GRWD1, GSN, GSPT1, GSTA1, GSTA4, GSTO1, GSTP1, GTF2A2, GTF2F1, GTF2F2, GTF2I, GTF3A, GTF3C6, GTPBP4, GTSE1, GUK1, GYPC, H1-10, H1-2, H1-3, H1-4, H2AX, H2AZ1, H2AZ2, H3-3A, H3-3B, H4C3, HACD3, HADHA, HADHB, HARS1, HAS2, HAT1, HAX1, HDAC2, HDDC2, HDGF, HDGFL3, HDLBP, HEBP1, HERPUD1, HES1, HES4, HEXIM1, HGF, HIF1A, HIGD2A, HINT1, HINT2, HIPK2, HK2, HLA-A, HLA-B, HLA-C, HLA-E, HLTF, HM13, HMGA1, HMGA2, HMGB1, HMGB2, HMGB3, HMGCS1, HMGN1, HMGN2, HMGN3, HMGN5, HMGXB4, HMMR, HMOX2, HNRNPA0, HNRNPA1, HNRNPA2B1, HNRNPA3, HNRNPAB, HNRNPC, HNRNPD, HNRNPDL, HNRNPF, HNRNPH1, HNRNPH3, HNRNPL, HNRNPM, HNRNPR, HNRNPU, HP1BP3, HPRT1, HRAS, HSD17B10, HSP90AA1, HSP90AB1, HSP90B1, HSPA1A, HSPA1B, HSPA4, HSPA5, HSPA8, HSPA9, HSPB1, HSPD1, HSPE1, HSPG2, HSPH1, HUWE1, HYAL2, HYI, IAH1, IARS1, ID1, ID2, ID3, ID4, IDI1, IER2, IER3, IER3IP1, IFI16, IFI27L1, IFITM2, IFITM3, IFRD1, IFRD2, IFT57, IGF2BP2, IGFBP2, IGFBP4, IGFBP5, IGFBP6, IGFBP7, IK, IKBIP, IL11, IL11RA, IL1R1, IL32, IL33R, IL6ST, ILF2, ILF3, ILK, IMMT, IMP3, IMP4, IMPDH2, INHA, INHBA, INHBB, INTS11, INTS6, IP6K2, IPO5, IPO7, IQGAP1, IRF1, ISCU, ISLR, ISYNA1, ITGA2, ITGA3, ITGA6, ITGAV, ITGB1, ITGB1BP1, ITM2B, ITM2C, ITPA, ITPRID2, JAGN1, JAK1, JAM2, JMJD1C, JMJD6, JPT1, JTB, JUN, JUNB, JUND, KDELR1, KDELR2, KDM5A, KDM5B, KDM6B, KDR, KDSR, KHDRBS1, KIF1B, KIF20B, KIF22, KIF23, KIF2A, KIF5B, KLC1, KLF10, KLF5, KLF6, KMT2A, KNOP1, KPNA2, KPNA4, KPNB1, KRAS, KRR1, KRT10, KRT18, KRT19, KRT8, KRTCAP2, KTN1, KXD1, LAMC1, LAMTOR1, LAMTOR4, LAMTOR5, LAP3, LAPTM4A, LAPTM4B, LARP1, LARP7, LARS1, LBH, LCMT1, LDHA, LDHB, LEO1, LGALS1, LGALS3, LGALS3BP, LHFPL6, LIFR, LIMA1, LIMD2, LIMS1, LITAF, LLPH, LMAN1, LMAN2, LMNA, LMNB1, LMO2, LMO4, LPP, LRPAP1, LRRC59, LRRFIP1, LRRFIP2, LSM12, LSM2, LSM3, LSM4, LSM5, LSM7, LSM8, LSR, LTBP4, LTV1, LUC7L, LUC7L2, LUC7L3, LUZP1, LY6E, LYAR, LYPD1, LYPLA1, M6PR, MACF1, MACROH2A1, MAD2L1, MAFF, MAGED1, MAGED2, MAGOH, MAGOHB, MALL, MALSU1, MANF, MAP1B, MAP1LC3A, MAP1LC3B, MAP2K2, MAP2K3, MAP3K13, MAP3K20, MAP3K21, MAP4, MAP4K4, MAP7D1, MAPRE1, MARCKS, MARCKSL1, MAT2A, MATN2, MAZ, MBD2, MBOAT7, MCAM, MCFD2, MCL1, MCM3, MCM7, MCRIP1, MCUB, MDFI, MDH1, MDH2, MDK, ME2, MEAF6, MED10, MED25, MEF2C, MEIS2, MESD, MEST, MET, METAP2, METTL26, METTL5, METTL9, MFAP1, MFAP2, MFAP4, MFGE8, MGST2, MGST3, MICOS10, MICOS13, MIF, MIS18BP1, MKI67, MLEC, MLF2, MMP15, MMP2, MMP7, MOB1A, MORF4L1, MORF4L2, MPC2, MPHOSPH10, MPHOSPH8, MPZL1, MRFAP1, MRPL1, MRPL11, MRPL12, MRPL13, MRPL14, MRPL15, MRPL16, MRPL17, MRPL18, MRPL19, MRPL20, MRPL21, MRPL22, MRPL27, MRPL28, MRPL3, MRPL32, MRPL36, MRPL37, MRPL38, MRPL4, MRPL40, MRPL41, MRPL43, MRPL46, MRPL47, MRPL51, MRPL52, MRPL57, MRPL58, MRPL9, MRPS10, MRPS12, MRPS15, MRPS16, MRPS18C, MRPS2, MRPS21, MRPS23, MRPS24, MRPS26, MRPS34, MRPS35, MRPS5, MRPS6, MRPS7, MRPS9, MRTO4, MSI2, MSMO1, MSN, MT-ATP6, MT-CO1, MT-CO2, MT-CO3, MT-CYB, MT-ND1, MT-ND2, MT-ND3, MT-ND4, MT-ND5, MT2A, MTAP, MTCH1, MTCH2, MTDH, MTG1, MTHFD2, MTPN, MTSS1, MTX1, MYADM, MYC, MYCT1, MYDGF, MYG1, MYH10, MYH11, MYH9, MYL12A, MYL12B, MYL6, MYL9, MYLIP, MYLK, MYO10, MYO1B, MYO1C, MZT2A, MZT2B, N4BP2L2, NAA10, NAA15, NAA20, NAA50, NACA, NAE1, NAMPT, NANS, NAP1L1, NAP1L4, NARS1, NASP, NAXE, NCAPG, NCBP2, NCOR1, NDFIP1, NDN, NDUFA11, NDUFA12, NDUFA13, NDUFA2, NDUFA6, NDUFA8, NDUFA9, NDUFAB1, NDUFAF2, NDUFAF3, NDUFAF4, NDUFAF8, NDUFB1, NDUFB10, NDUFB11, NDUFB2, NDUFB4, NDUFB5, NDUFB7, NDUFB8, NDUFC1, NDUFC2, NDUFS2, NDUFS3, NDUFS4, NDUFS5, NDUFS6, NDUFS7, NDUFS8, NDUFV2, NECTIN2, NEDD8, NEDD9, NELFE, NENF, NES, NFE2L2, NFIA, NFIB, NFKBIA, NGRN, NHP2, NICOL1, NIFK, NIP7, NIPBL, NME1, NME2, NME4, NOB1, NOC2L, NOC3L, NOL11, NOL7, NOLC1, NONO, NOP10, NOP14, NOP16, NOP53, NOP56, NOP58, NOTCH3, NPC2, NPM1, NPW, NR2F2, NR3C1, NR4A1, NR4A2, NRBP1, NRDC, NREP, NRIP1, NRP2, NSA2, NSD1, NSD3, NSFL1C, NSRP1, NT5C, NT5C3B, NT5DC2, NTMT1, NUCB2, NUCKS1, NUCLEOLIN, NUDC, NUDCD1, NUDT11, NUDT5, NUF2, NUPR1, NUSAP1, NUTF2, NXT1, OAZ1, OAZ2, OBSL1, OCIAD1, OCIAD2, ODC1, OLA1, OLFML3, OPTN, ORC6, ORMDL1, ORMDL2, OSBPL8, OST4, OSTC, OTUB1, OTUD4, P4HA2, P4HB, PA2G4, PABPC1, PABPC4, PABPN1, PAFAH1B1, PAFAH1B2, PAFAH1B3, PAICS, PAIP2, PAK1IP1, PAK2, PALLD, PALM2AKAP2, PAPOLA, PAPPA, PARK7, PARP1, PARVA, PAWR, PAX8, PAXX, PBDC1, PBRM1, PCBD1, PCBP1, PCBP2, PCDH18, PCDH9, PCLAF, PCM1, PCMT1, PCNA, PCOLCE, PDAP1, PDCD10, PDCD2, PDCD5, PDCD6, PDCL3, PDGFRA, PDGFRB, PDHA1, PDIA3, PDIA6, PDLIM1, PDLIM4, PDLIM7, PEBP1, PECAM1, PEF1, PEG10, PEG3, PERP, PFDN1, PFDN2, PFDN5, PFKP, PFN1, PFN2, PGAM1, PGK1, PGLS, PGM3, PGP, PGRMC1, PHAX, PHB1, PHB2, PHF14, PHF3, PHGDH, PHIP, PHLDA1, PHLDA2, PHPT1, PIH1D1, PIM1, PIM3, PIN1, PITPNB, PITPNC1, PKIG, PKM, PLA2G12A, PLAAT3, PLAC9, PLAGL1, PLAT, PLAU, PLAUR, PLD3, PLEC, PLEKHA1, PLEKHJ1, PLIN2, PLIN3, PLK2, PLP2, PMAIP1, PMEPA1, PMF1, PMPCA, PNISR, PNN, PNO1, PNP, PNRC1, PNRC2, POLD2, POLE3, POLE4, POLR1D, POLR1F, POLR1G, POLR2A, POLR2C, POLR2E, POLR2F, POLR2H, POLR2I, POLR2J, POLR2L, POLR3D, POMP, POP7, POSTN, PPA1, PPAN, PPDPF, PPFIBP1, PPIA, PPIB, PPID, PPIF, PPIG, PPIL4, PPM1G, PPP1CA, PPP1CB, PPP1CC, PPP1R10, PPP1R12A, PPP1R14A, PPP1R14B, PPP1R15A, PPP1R7, PPP2CA, PPP2CB, PPP2R2A, PPP4C, PPP4R1, PPP4R2, PQBP1, PRC1, PRCP, PRDX1, PRDX2, PRDX3, PRDX4, PRDX5, PRDX6, PRELID1, PRKAR1A, PRKAR2A, PRKDC, PRMT1, PRND, PRNP, PRP4K, PRPF31, PRPF38B, PRPF4, PRPF40A, PRRC2C, PRRX1, PRSS23, PRXL2A, PSAP, PSIP1, PSMA1, PSMA2, PSMA3, PSMA4, PSMA5, PSMA6, PSMA7, PSMB1, PSMB2, PSMB3, PSMB4, PSMB5, PSMB6, PSMB7, PSMC1, PSMC2, PSMC3, PSMC4, PSMC5, PSMC6, PSMD1, PSMD11, PSMD12, PSMD13, PSMD14, PSMD2, PSMD3, PSMD4, PSMD6, PSMD7, PSMD8, PSMD9, PSME2, PSMG1, PSMG2, PSMG3, PTBP1, PTBP3, PTGDS, PTGES2, PTGES3, PTK2, PTMA, PTMS, PTN, PTOV1, PTP4A2, PTPN11, PTS, PTTG1, PTTG1IP, PTX3, PUF60, PUM3, PWP1, PXDN, PYCR1, PYURF, QKI, QPRT, QSOX1, RAB10, RAB11A, RAB13, RAB14, RAB1A, RAB2A, RAB31, RAB34, RAB5C, RAB5IF, RAB7A, RAB8A, RABAC1, RABEP1, RAC1, RACK1, RAD21, RAD23A, RAD23B, RAD50, RAI14, RALA, RALB, RALBP1, RALY, RAMP2, RAN, RANBP1, RANBP2, RANGAP1, RAP1B, RARRES2, RARS1, RBBP4, RBBP6, RBBP7, RBM17, RBM22, RBM25, RBM26, RBM28, RBM3, RBM39, RBM4, RBM8A, RBMS1, RBMX, RBP1, RBPJ, RBX1, RCN1, RCN2, RDX, REEP5, REEP6, RER1, REXO2, RFC1, RGS5, RHEB, RHOA, RHOB, RHOBTB3, RHOC, RHOQ, RIC8A, RIF1, RIOK1, RIOK3, RNASE1, RNASEH1, RNASEH2C, RNASEK, RND3, RNF126, RNF5, RNF7, RNF8, RNH1, RNMT, RNPS1, ROBO1, ROCK1, ROCK2, ROMO1, RPA3, RPAIN, RPF2, RPL10, RPL10A, RPL11, RPL12, RPL13, RPL13A, RPL14, RPL15, RPL17, RPL18, RPL18A, RPL19, RPL21, RPL22, RPL22L1, RPL23, RPL23A, RPL24, RPL26, RPL26L1, RPL27, RPL27A, RPL28, RPL29, RPL3, RPL30, RPL31, RPL32, RPL34, RPL35, RPL35A, RPL36, RPL36A, RPL36AL, RPL37, RPL37A, RPL38, RPL39, RPL4, RPL41, RPL5, RPL6, RPL7, RPL7A, RPL7L1, RPL8, RPL9, RPLP0, RPLP1, RPLP2, RPN1, RPN2, RPP21, RPS10, RPS11, RPS12, RPS13, RPS14, RPS15, RPS15A, RPS16, RPS17, RPS18, RPS19, RPS19BP1, RPS2, RPS20, RPS21, RPS23, RPS24, RPS25, RPS26, RPS27, RPS27A, RPS27L, RPS28, RPS29, RPS3, RPS3A, RPS4X, RPS4Y1, RPS5, RPS6, RPS7, RPS8, RPS9, RPSA, RRAD, RRAGA, RRAS2, RRBP1, RRP1, RRP15, RRP1B, RRP7A, RRP9, RRS1, RSF1, RSL1D1, RSL24D1, RSRC2, RSRP1, RTCB, RTF1, RTF2, RTN3, RTN4, RTRAF, RUNX1, RUVBL1, RUVBL2, RWDD1, S100A10, S100A11, S100A13, S100A16, S100A2, S100A6, SACS, SAE1, SAFB, SAFB2, SAP18, SAP30BP, SAR1A, SARAF, SARNP, SAT1, SAT2, SBDS, SCAF11, SCAND1, SCARB2, SCCPDH, SDAD1, SDCBP, SDF2L1, SDF4, SDHB, SEC11A, SEC11C, SEC13, SEC14L1, SEC31A, SEC61B, SEC61G, SEC62, SEC63, SELENOF, SELENOH, SELENOK, SELENOP, SELENOS, SELENOT, SELENOW, SEM1, SENP6, SEPTIN10, SEPTIN11, SEPTIN2, SEPTIN4, SEPTIN6, SEPTIN7, SEPTIN9, SERBP1, SERF2, SERP1, SERPINA3, SERPINA5, SERPINB6, SERPINE1, SERPINE2, SERPINF1, SERPINH1, SERTAD1, SERTAD3, SET, SF1, SF3A3, SF3B2, SF3B4, SF3B5, SF3B6, SFPQ, SFRP1, SGK1, SH3BGRL, SH3BGRL3, SH3BP5, SH3GLB1, SH3RF1, SHMT2, SINHCAF, SIVA1, SKA2, SKIL, SKP1, SLBP, SLC16A1, SLC1A5, SLC20A1, SLC25A3, SLC25A37, SLC25A39, SLC25A4, SLC25A5, SLC25A6, SLC27A3, SLC35B1, SLC38A1, SLC38A2, SLC39A1, SLC39A10, SLC39A14, SLC39A6, SLC3A2, SLC4A7, SLC52A2, SLC75A1, SLC7A5, SLIRP, SLK, SLTM, SLX9, SMAD3, SMARCA1, SMARCA4, SMARCA5, SMARCB1, SMARCC1, SMARCE1, SMC1A, SMC2, SMC3, SMC4, SMC5, SMC6, SMCHD1, SMIM15, SMS, SNAPC1, SNF8, SNRK, SNRNP40, SNRNP70, SNRPA, SNRPA1, SNRPB, SNRPB2, SNRPC, SNRPD1, SNRPD2, SNRPD3, SNRPE, SNRPF, SNRPG, SNRPN, SNU13, SNW1, SNX17, SNX2, SNX3, SNX6, SNX9, SOCS3, SOD1, SOD2, SON, SOX4, SOX9, SPAG9, SPARC, SPARCL1, SPART, SPATS2L, SPCS1, SPCS2, SPCS3, SPHK1, SPINT2, SPOCK2, SPRR2F, SPTAN1, SPTBN1, SQLE, SQSTM1, SRA1, SREK1, SRFBP1, SRGAP1, SRI, SRM, SRP14, SRP19, SRP54, SRP72, SRP9, SRPK1, SRPRB, SRRM1, SRRM2, SRRT, SRSF1, SRSF10, SRSF2, SRSF3, SRSF4, SRSF5, SRSF7, SRSF9, SSB, SSBP1, SSNA1, SSR2, SSR3, SSR4, SSRP1, SSU72, ST13, STAR, STAT3, STAU1, STC1, STIP1, STK17A, STK25, STMN1, STOML2, STRAP, STT3B, STUB1, SUB1, SUCLG1, SUGT1, SUMO1, SUMO2, SUMO3, SUPT16H, SURF2, SURF4, SUSD3, SVIL, SVIP, SYCN, SYNCRIP, SYNE2, SYNJ2, TAF1D, TAF7, TAF9, TAGLN, TAGLN2, TALDO1, TARS1, TATDN1, TAX1BP1, TAX1BP3, TBCA, TBCB, TBX2, TBX3, TCEA1, TCEA3, TCEAL2, TCEAL4, TCEAL8, TCEAL9, TCERG1, TCF21, TCF25, TCF4, TCP1, TECR, TERF1, TERF2IP, TES, TFAM, TFG, TFPI, TFPI2, TGFB1I1, TGIF1, TGOLN2, THBS1, THOC2, THOC7, THRAP3, THY1, TIAL1, TIMCC, TIMM13, TIMM17A, TIMM17B, TIMM50, TIMM9, TIMP1, TIMP2, TIMP3, TINAGL1, TIPARP, TIPRL, TJP1, TK1, TKT, TLE4, TLE5, TLN1, TM4SF1, TM9SF3, TMA7, TMBIM4, TMBIM6, TMCO1, TMED10, TMED2, TMED5, TMED9, TMEM106C, TMEM11, TMEM123, TMEM126A, TMEM147, TMEM14B, TMEM14C, TMEM158, TMEM165, TMEM167A, TMEM183A, TMEM205, TMEM208, TMEM230, TMEM258, TMEM41A, TMEM50A, TMEM59, TMEM87A, TMEM97, TMEM98, TMOD3, TMPO, TMSB10, TMSB15A, TMSB4X, TMX1, TMX2, TMX3, TMX4, TNFRSF12A, TNFRSF1A, TNNI3, TNNT1, TNPO1, TOMM20, TOMM22, TOMM40, TOMM5, TOMM6, TOMM7, TOP1, TOP2A, TPBG, TPD52L2, TPI1, TPM1, TPM2, TPM3, TPM4, TPR, TPRKB, TPT1, TPX2, TRA2A, TRA2B, TRAF4, TRAM1, TRAP1, TRAPPC1, TRAPPC4, TRAPPC5, TRIM24, TRIM28, TRIM44, TRIP11, TRIP12, TRIP6, TRIR, TRMT112, TSC22D1, TSEN34, TSG101, TSHZ2, TSPAN13, TSPAN3, TSPAN5, TSPO, TSPYL2, TSR1, TSSC4, TSTD1, TTC3, TTYH1, TUBA1A, TUBA1B, TUBA1C, TUBB, TUBB2A, TUBB2B, TUBB3, TUBB4B, TUBB6, TUBG1, TUFM, TUSC3, TUT4, TWF2, TWIST2, TXN, TXN2, TXNDC12, TXNDC17, TXNDC5, TXNIP, TXNL1, TXNL4A, TXNRD1, TYMS, U2SURP, UACA, UAP1, UBA2, UBA52, UBA6, UBB, UBC, UBE2B, UBE2C, UBE2D2, UBE2D3, UBE2E3, UBE2G2, UBE2H, UBE2I, UBE2J2, UBE2K, UBE2L3, UBE2M, UBE2N, UBE2S, UBE2T, UBE2V1, UBE2V2, UBE3A, UBL5, UBXN1, UBXN4, UCHL1, UCHL3, UFC1, UFD1, UFM1, UGCG, UGP2, UPF3A, UPP1, UQCR10, UQCR11, UQCRB, UQCRC1, UQCRC2, UQCRFS1, UQCRH, UQCRQ, URI1, USP1, USP10, USP14, USP16, USP7, UTP11, UTP14A, UTP18, UTP6, UXT, VAMP2, VAPA, VASP, VBP1, VCAN, VCL, VCP, VDAC1, VDAC2, VDAC3, VGF, VGLL4, VIM, VKORC1, VMP1, VPS25, VPS28, VPS29, VPS35, VPS4A, VTI1B, WAC, WASF2, WBP11, WDR1, WDR18, WDR43, WDR45B, WDR46, WDR74, WDR83OS, WIPF3, WLS, WNK1, WNT6, WSB1, WT1, WWC2, WWTR1, XBP1, XPO1, XRCC5, XRCC6, XRN2, YARS1, YBX1, YBX3, YDJC, YES1, YIF1A, YIPF5, YME1L1, YPEL5, YRDC, YTHDF2, YWHAB, YWHAE, YWHAG, YWHAH, YWHAQ, YWHAZ, YY1, ZC3H13, ZC3H15, ZCRB1, ZEB1, ZEB2, ZFAND2A, ZFAND5, ZFAND6, ZFP36, ZFP36L1, ZFP36L2, ZFP91, ZFR, ZNF22, ZNF326, ZNF428, ZNF511, ZNF593, ZNF706, ZNHIT1, ZNRD2, ZPR1, ZRANB2, ZWINT, ZYX

Column: mmc3.xlsx-rete_age_DEGs-gene
Genes (226): ABHD17A, ACTA2, AMH, ANKRD11, ANP32B, ANXA2, ARID4B, ARL4D, ATP1A1, ATXN7L3B, BASP1, BBLN, BCLAF1, BOD1L1, BPTF, BRD7, BRI3, BST2, BTG2, CADM1, CAMK2N1, CAV1, CCDC3, CCND2, CD81, CD83, CD9, CDC42EP4, CDC5L, CDK2AP1, CDKN1C, CDV3, CEBPD, CETN2, CHD2, CKS2, CLDN1, CLDN11, CLINT1, CLU, CNDP2, COL14A1, COL3A1, COL4A2, CRABP1, CRABP2, CRIP1, CRIP2, CRYAB, CTNNB1, CTSV, CUL3, CXCR4, CYTL1, DCXR, DDIT4, DNAJB1, DNAJB4, DUSP1, EEF1B2, EGR1, EGR2, EPC1, ERGIC3, EVA1B, FAH, FBN1, FILIP1L, FNBP4, FOS, FOSB, FRZB, FSCN1, GCC2, GNAS, GOLGA4, GOLGB1, GPC3, GRN, GSN, GTPBP4, H1-2, HDGFL2, HES1, HLA-A, HLA-C, HMGA2, HNRNPD, HSPA1A, HSPA1B, HSPA8, IDI1, IER2, IER5L, IFRD1, IGF2BP3, IGFBP2, IGFBP7, INTS6, IRF1, ITM2B, JUNB, JUND, KDM1A, KDM5B, KLF6, KRT19, KTN1, LAPTM4B, LGALS1, LGALS3, LMAN1, LRRC17, LUC7L3, LUZP1, LYPD1, MAP2K2, MARCKS, MDK, MEIS2, MFAP2, MGP, MIER1, MPHOSPH10, MT-ATP6, MT-CO3, MT-CYB, MT2A, MTPN, MYL9, MYLIP, NACA, NCAM1, NIPBL, NPW, NR2F2, NR4A1, NRK, NSA2, NSD3, NUCLEOLIN, NUDT4, NUPR1, OAZ2, PAFAH1B3, PAK2, PCM1, PDLIM3, PDLIM4, PERP, PHF3, PKM, PLAGL1, PLAU, PLPPR3, PNN, PNOC, PPP1R14A, PPP1R14B, PPP4R3B, PRKDC, PRP4K, PRPF40A, PRRX1, PTS, RALGPS2, RARRES2, RASGEF1B, RASL11B, RBIS, RESF1, REST, RFC1, RPS26, S100A6, SAMD11, SAT1, SEPTIN7, SERPINA5, SERTAD1, SESN3, SET, SETD2, SFRP1, SIGLEC11, SLC52A2, SMAD7, SMARCC1, SMCHD1, SMIM1, SQLE, SST, SUCO, SYNCRIP, TBX2, TBX3, TFAM, THY1, TMEM100, TNFAIP3, TNNI1, TOMM20, TOP1, TOP2B, TPR, TPT1, TRIM24, TRIM44, TRIP11, TSC22D3, TSPO, TUT4, UBE2M, URI1, VIM, WNT4, WT1, XPO1, YTHDC1, YY1, ZFP36, ZFP36L2, ZFP91, ZFR, ZNF703, ZRANB2
